Paper: PMC7239044
Source: Rummagene, which extracts columns of genes from supplementary tables. Genes are given as human symbols even where the study used another organism, and not in the table's order.

Column: nihpp-2020.05.11.089045.nxml--Cells
Caption: through the family of STAT transcription factors, we mined available scRNA-seq data (Ziegler, 2020) (**Table 1**)  mRNA levels of genes associated with the pan JAK-STAT pathway in primary human basal epithelial cells.scRNA-seq data were extracted from the study by Ziegler and colleagues(Ziegler, 2020). The human bronchial cell line (BEAS-2B) and airway basal cells from human donors had been exposed to interferons (IFNa2 and IFNg) and cytokines (IL4 and IL17A). scRNA-seq libraries were generated with 15,000 cells. mRNA levels for genes in JAK/STAT signaling pathway were collected from the data and averages of independent biological replicates were normalized to the value of untreated group. Genes that were regulated more than 3-fold by interferons and cytokines are marked in red and highlighted colorsNdrug (10nq/mL)ACE2TMPRSS2IFNAR1IFNAR2IFNGR1IL4RIL12RB1IL12RB2IL13RA1IL13RA2IL15RAIL17RAIL17RCSTAT1STAT2STAT3STAT4STAT5ASTAT5BSTAT6JAK1JAK2JAK3TYK2LCN2FABP5AQP3SLC25A1SOCS2SOCS3BCL6CISH
Genes (23): AQP3, BCL6, FABP5, IFNAR1, IFNAR2, IFNGR1, IL12RB2, IL13RA1, IL17RA, IL17RC, IL4R, JAK1, JAK3, LCN2, SOCS2, SOCS3, STAT3, STAT4, STAT5A, STAT5B, STAT6, TMPRSS2, TYK2
